Paper: PMC10317989
Source: Rummagene, which extracts columns of genes from supplementary tables. Genes are given as human symbols even where the study used another organism, and not in the table's order.

Column: 41598_2023_37314_MOESM7_ESM.xlsx-Feuil1-Supplementary_Table_1_Summary_of_RNAseq_data_generated_for_rice_transcriptomes
Caption: of which 69% were uniquely mapped to the rice genome (IRGSP, version1) (Supplementary Table **S1**)  Supplementary Table S1
Genes (7): CBX8 DNAL1 MAP1LC3A RP1 RP2 RPLP1 RPLP2
